Gene lists read by software from the paper's tables and supplementary files (Rummagene). Names were converted to human gene symbols, whatever the organism studied; row order is not kept.

Genes (12): ADGRV1 ASTN2 ATF7IP2 CDH13 CLMN FHOD3 KIRREL3 MEIS2 PPARD PRKAR2B RNF144A SOX5
Column: nihms172050.nxml--Gene_symbol; nihms172050.nxml--Unnamed_1
Caption: **Table 4**  Number of alternate outcome associations (p<.05) to genomewide significant SNPs, by metabolic phenotypeGeneMEIS2GPR98PRKAR2BFHOD3noRNF144AASTN2SOX5ATF7IP2CDH13LOC729993PPARDCLMNKIRREL3

Paper: PMC2891163
